Paper: PMC9998703
Source: Rummagene, which extracts columns of genes from supplementary tables. Genes are given as human symbols even where the study used another organism, and not in the table's order.

Column: fimmu-14-1131355.nxml--Target_genes
Caption: roles and possible mechanisms of three ncRNAs (lncRNAs, miRNAs, and circRNAs) in AS ( **Table 1**)  Regulatory functions of ncRNAs in ankylosing spondylitis cellsMIFVDRNotch2DKK1SOSTHOXB1GSDMDmiR-146aTGF-βOX40LCDK6
Genes (7): CDK6 DKK1 GSDMD HOXB1 MIF SOST VDR
